Paper: PMC11820268
Source: Rummagene, which extracts columns of genes from supplementary tables. Genes are given as human symbols even where the study used another organism, and not in the table's order.

Column: nutrients-17-00416.nxml-Table_4-Gene
Genes (14): ERBB3, IGF1, IGF1R, IGF2, INS, INSR, IRS1, KDR, PDGFRB, PIK3CA, PIK3CB, PIK3CD, PIK3R2, PIK3R3
